Paper: PMC12748216
Gene lists read by software from the paper's tables and supplementary files (Rummagene). Names were converted to human gene symbols, whatever the organism studied; row order is not kept.

Column: fgene-16-1605675.nxml-TABLE_1-Human
Genes (18): SCLY, ILKAP, ACKR3, RAMP1, PER2, UBE2F, PRLH, ERFE, DRC11, LRRFIP1, COL6A3, MLPH, RBM44, ESPNL, KLHL30, HES6, RAB17, COPS8

Column: fgene-16-1605675.nxml-TABLE_1-Cattle
Genes (21): COL6A3, COPS8, CAMKMT, KLHL30, ACKR3, GBX2, ESPNL, SIX3, SIX2, UBE2F, RAMP1, DRC11, PRLH, SRBD1, RBM44, LRRFIP1, RAB17, SCLY, MLPH, AGAP1, ASB18

Column: fgene-16-1605675.nxml-TABLE_1-Unnamed_4
Genes (20): KLHL30, ILKAP, RBM44, DRC11, ACKR3, RAMP1, LRRFIP1, RAB17, IFT54, ESPNL, PRLH, UBE2F, MLPH, COL6A3, ASB1, PER2, COPS8, ERFE, SCLY, HES6

Column: fgene-16-1605675.nxml-TABLE_1-Unnamed_6
Genes (21): ASB1, IFT54, SCLY, UBE2F, ILKAP, COL6A3, ASB18, ERFE, ACKR3, LRRFIP1, RBM44, RAB17, RAMP1, ESPNL, HES6, COPS8, PRLH, MLPH, DRC11, TWIST2, PER2
